Gene lists read by software from the paper's tables and supplementary files (Rummagene). Names were converted to human gene symbols, whatever the organism studied; row order is not kept.

Genes (18): GSTM4, CELSR2, GSTM2, AMIGO1, MBD4, SYPL2, CDKN2A, FURIN, PSRC1, GSTM1, GSTM3, ATXN7L2, PHACTR1, ARB2A, ELAPOR1, VPS33B, SORT1, FES
Column: 12967_2024_Article_5090.nxml-Table_2-GENE_Symble

Genes (21): ZGLP1, SLC22A2, SLC22A3, CHKB, TIMM29, ICAM1, LDLR, PLG, DNM2, DNMT1, AP1M2, SLC44A2, S1PR5, ATG4D, ACP5, LPA, P2RY11, SMARCA4, TBC1D7, WTAP, RGL3
Column: 12967_2024_Article_5090.nxml-Table_2-GENE_Symbol

Paper: PMC11020205
